Paper: PMC10700468
Gene lists read by software from the paper's tables and supplementary files (Rummagene). Names were converted to human gene symbols, whatever the organism studied; row order is not kept.

Column: mmc6.xlsx-Sheet1-SYMBOL
Genes (51): ADAR ANXA1 ATG5 B2M BCL10 C1QA C3 C6 C8A C8B CASP1 CAV1 CBFB CCL26 CD47 CD74 CHGA DHX58 EIF2AK2 ERAP1 FGA GNLY GOLGA7 HHLA2 HLA-DMA IFIH1 IFIT5 IGH IL18 IRF7 JAK1 LBP MASP1 MSH2 MX1 MYD88 NFKB1 NFKB2 OASL PRKDC PTPRC SAMHD1 STAT1 STAT2 STAT3 STAT5B STING1 TBK1 TF TRIM25 TXLNA

Column: mmc6.xlsx-Sheet1-KO_name
Genes (42): ADAR ANXA1 ATG5 BCL10 C1QA C3 C6 C8A C8B CASP1 CAV1 CCL26 CD47 CD74 CHGA ERAP1 FGA HHLA2 IFIT5 IGH IL18 IRF7 JAK1 MASP1 MSH2 MX1 MYD88 NFKB1 NFKB2 OASL P2RX3 PLTP PRKDC PTPRC SAMHD1 STAT1 STAT2 STAT3 STAT5B TBK1 TF TRIM25

Column: mmc6.xlsx-Sheet2-Unnamed_31
Genes (9): ATG5 CASP1 EIF2AK2 GBP7 IFIH1 JAK1 STAT2 STAT3 STING1
